Paper: PMC6081159
Source: Rummagene, which extracts columns of genes from supplementary tables. Genes are given as human symbols even where the study used another organism, and not in the table's order.

Column: medi-97-e11659-s001.xlsx-Sheet1-Yin_deficiency_vs_control; medi-97-e11659-s001.xlsx-Sheet1-After_treatment_vs_Before_treatment
Caption: Supplemental Digital Content
Genes (75): ABCB10, AK1, AP1S2, ASCL2, C12orf57, C3orf18, CACNA2D2, CD320, CD93, CDC26, CERS6, CHIC2, CKAP4, CRHR2, DMPK, DUSP2, DUSP6, DYNLL2, EBP, ERCC5, ESD, FN3KRP, FTHL17, GLIPR1, H3C1, H3C3, HIPK2, IGSF6, IL21R, ITPRID2, LILRB2, MAP3K10, MBOAT1, MINDY1, MTPN, NBPF10, NBPF20, NCOA3, NIPSNAP3B, PABPC1, PDP1, PEBP1, PELI2, PLEKHB2, PRSS23, PYROXD2, RAB11FIP1, RAB11FIP2, RASAL3, RASGEF1A, RYBP, S1PR4, SAMHD1, SLC35E3, SLC37A4, SMPD3, SOX13, SPTAN1, SPTLC2, SRP72, SRRT, STX7, SYK, TACC1, TBCD, TCF4, TLR6, TRERF1, UBASH3A, XAF1, XYLT2, YBX3, ZAP70, ZFP62, ZNF124
